Paper: PMC8192121
Source: Rummagene, which extracts columns of genes from supplementary tables. Genes are given as human symbols even where the study used another organism, and not in the table's order.

Column: elife-58342-fig2-data1.xlsx-Figure_2_-_Source_data_1D-Unnamed_1
Caption: an arrow and in their corresponding colors. Also see Figure 2—figure supplement 1C–D and **Figure 2—source data 1A–B**  4sU-seq differential gene expression and enrichment analyses.(A) Differential 4sU-labeled transcript expression values (averaged across two replicates and normalized to ERCC spike-ins) upon 2 hr TRAIL treatment with 1 hr DMSO (vehicle) pre-treatment. Includes gene, transcript identifiers, and RefSeq annotations. (B) Differential 4sU-labeled transcript expression values (averaged across two replicates and normalized to ERCC spike-ins) upon 2 hr TRAIL treatment with 1 hr zVAD pre-treatment. Includes gene, transcript identifiers, and RefSeq annotations. (C) GO enrichment anaylsis for subset of genes represented in the transcripts upregulated >2 fold upon TRAIL treatment (with 1 hr DMSO pre-treatment). Only statistically significant (FDR < 0.05) enrichments are listed. (D) Transcription factor enrichment analysis for subset of genes represented in the transcripts upregulated >2 fold upon TRAIL treatment (with 1 hr DMSO pre-treatment)
Genes (1610): ZC3H8, PAX3, PRR12, FLYWCH1, HOXD11, TBX19, TSHZ1, GSX1, ZFX, HSFX2, WT1, ZSCAN5C, ZNF792, RXRG, ZNF146, BAZ2A, PITX1, HOXB1, PATZ1, HLX, SOX21, ZNF569, ZZZ3, ZNF492, TET1, KDM5B, PPARD, SP100, HOXD4, BACH1, ZNF532, FOXP3, DNMT1, ZNF224, BCL11B, ZFP3, PROX2, ZNF41, TP63, HES3, RBPJL, ZFHX3, TCF12, REXO4, ZNF142, NPAS3, ZNF282, ZNF771, SCRT2, ZBTB38, LBX2, YY1, ZNF860, PEG3, KAT7, ZNF45, GLIS3, ZBTB7A, ZIC5, NR2F2, ZNF277, ZNF236, ZNF480, PRRX1, ZNF550, ZNF705G, TBX18, IRF5, SIM1, ZNF880, ZNF579, FOSL1, BARHL2, HMGA2, ZNF540, PHOX2A, PGR, ZNF565, ASCL4, ESRRG, ZNF114, BHLHE23, DLX4, HESX1, TGIF1, ZNF8, GTF2IRD2, ZBTB42, CAMTA2, EBF1, ZNF749, MNX1, IRX2, ZNF428, AEBP1, ALX3, ZNF700, ETV5, TET3, ZNF318, SALL3, GATAD2B, GATAD2A, HOXD8, IRF4, ZFP90, ZNF397, SKI, MEOX1, NCOA3, DLX5, BARHL1, EBF2, ZNF280D, ZNF263, ZNF432, HSF5, ZNF92, E2F3, E2F4, SPZ1, ZNF502, PRDM13, ZNF680, ZNF518B, HOXB6, CREB3L3, CPXCR1, HOXC9, ZNF713, MXI1, ZNF654, SCMH1, RFX2, ZNF415, ZNF597, PTF1A, PRMT3, KDM2B, MAFB, NR3C1, TBX20, TSC22D1, MECP2, POU2F2, BNC2, ZNF627, ZNF223, ATF5, ADNP, FOXR1, ZBTB6, FBXL19, OVOL1, ZNF708, SPIC, ZNF598, HSFX1, ZNF322, BMAL2, ZNF235, EBF4, TIGD5, RLF, ELF3, ZNF496, HES2, TBX1, GSC2, ETS1, ZNF528, HNF1A, ZBTB40, NR1H2, TWIST2, ZNF75D, PRDM9, CTCF, PRDM16, ARID5A, VAX1, ZNF609, SNAPC4, ESRRB, SPI1, ZNF84, VENTX, ZNF433, ZSCAN20, ZNF304, HDX, HOXA10, SP7, GRHL3, ZNF26, HSFY2, ZNF883, NR2C2, ZFP69, THAP10, RFX3, ZNF257, ZNF567, ZNF148, NEUROD4, ZNF414, ZNF225, AR, TBX21, FERD3L, TLX3, FOXD4L4, ZNF763, ZNF462, ZNF347, ETV3L, ZNF626, ZFP57, SOX5, POU3F4, GCM1, ELF5, ZNF578, ZNF117, ZNF350, NR2C1, NPAS4, ZNF483, HOXA7, PKNOX2, ZNF770, HNF4G, SLC2A4RG, MYCN, ZNF514, USF1, ZNF451, ZBTB47, AHCTF1, ZNF808, HOXA9, ZNF25, ZNF408, ZNF217, ZNF248, GABPA, ZNF395, STAT5B, RAX2, OTX2, SP8, HNF1B, E2F7, ZBTB10, NR0B1, ZNF660, ZNF844, CDX2, DR1, ZNF345, ZNF791, CREB1, BPTF, ATF6, RORA, ZNF653, ZNF524, ZNF34, HES5, ZNF343, ZNF449, ZNF346, ZNF366, NEUROD2, ZNF207, DZIP1, LHX6, ZNF711, ZNF737, ZNF98, ZNF780A, ASH1L, ZBTB41, STAT5A, ZNF22, ZNF441, ZBTB37, ZNF611, ZNF548, ZSCAN18, ARNT2, ZNF33B, ZBTB24, SNAI1, ZNF324B, ZNF317, IRX1, MAFG, ZKSCAN1, ZNF214, KLF3, SAFB, ZNF14, CUX2, ZNF584, TP53, PPARG, AKAP8L, ZNF581, RELB, FOXQ1, ZNF354C, PRDM2, HOXA11, PLAGL1, ADNP2, ZNF410, RFX1, PBX4, ATF6B, MYOD1, ONECUT1, TBX6, ZNF526, USF3, TEF, TFAP2E, TIGD6, USF2, ZNF692, RELA, TBR1, DMRTB1, ZNF560, EMX1, ZNF735, KIN, SP2, ZNF804B, ZNF773, EMX2, ZSCAN9, ELF1, CREB3, PROX1, SOX17, ZBTB33, HOXC5, DBX2, FOXL2, PRDM10, TBX3, SNAPC5, KLF2, JUNB, SALL2, ZNF837, FOXC2, NFE2L2, ZNF707, NFATC3, STAT2, ZMAT4, ZNF516, ATOH8, POU4F1, PREB, ZNF727, HSF4, ZNF276, ZNF280A, ZSCAN1, IRF8, ZNF250, NFIB, SOX2, ZNF878, FOXJ3, HOXC13, ZNF681, ELK4, RBPJ, ZBTB35, TFAP2C, SREBF2, ZKSCAN5, ZFP2, ZNF273, ZNF362, ZNF71, ZNF326, ANHX, BBX, STAT1, GSC, TCF24, SNAI2, PLAG1, ZNF623, TFAP2A, ZNF253, ZNF544, ZNF91, ETV3, FOXD4, FOXB1, MXD1, IKZF1, ZFP1, CENPX, ZNF669, DLX2, ZNF213, ZNF287, ZBTB2, ZNF783, ZNF7, TTF1, ZNF607, FOXC1, ZNF527, PHOX2B, MBD1, ZHX3, CEBPA, NFIL3, GATA1, DEAF1, ZNF439, ZNF816, ZNF510, HOXA6, FOXD4L5, ZNF264, ZNF888, ETV7, SP9, GPBP1, HOXC10, ZNF302, DACH2, ZNF592, HAND2, MAFF, ZNF774, ZNF205, DMRT3, MYRF, SETDB2, REST, ZNF227, THAP1, THRB, ZNF2, ZBTB4, ZNF286A, ZBTB20, LHX4, ZNF658, NFE2L1, ZNF134, FOXD4L6, CGGBP1, ZBTB49, ZNF391, HMGA1, BHLHA15, ZNF549, TPRX1, ZNF628, ZNF614, PAX6, ZNF212, ZNF99, ZNF664, HOXB2, FOXH1, ZNF177, NFKB1, MSC, ETS2, CREB5, ZNF557, ZNF615, ZNF718, ZNF525, MYB, THAP9, MECOM, MYPOP, PAX4, ZNF431, FOXP1, HOXA3, ATF4, ZNF547, CEBPB, NFE2, ZNF335, HIC1, PURA, MSANTD3, ZNF44, TCF23, ZNF587B, ZNF512B, TGIF2LX, ZNF101, IRX3, ZNF460, ZNF644, ZNF716, SCAND3, ZNF529, SP140L, FOXS1, HOXB4, ATF2, ZNF284, ZNF160, ZNF365, TBX4, ZNF891, PLAGL2, ZNF575, MGA, GBX1, BARX1, HOXD9, ZNF688, KLF17, ZNF354B, ZNF80, NANOG, MYSM1, ZBED2, ZNF425, ZNF337, ZNF652, NFIX, HMX2, HES7, ZBTB7B, ZNF311, SALL4, SOX30, ZNF563, GRHL1, ZNF274, TGIF2, ZNF556, ZNF200, FIZ1, ZKSCAN3, ZHX1, AHRR, SOX13, ZNF625, CXXC4, GLI2, ZNF793, NEUROD1, PRDM14, HIVEP3, REPIN1, ARID3A, NR1I2, POU3F3, TEAD2, OVOL3, ZSCAN2, PIN1, ZNF280B, CC2D1A, ZNF521, NOTO, AHR, VAX2, ZNF418, DMRT1, ZNF473, ZNF618, ZNF787, BHLHA9, CDX1, KLF5, NFYC, NR2E3, TCF3, TIGD2, OSR1, TFDP2, FOSB, CDX4, PRDM6, POU4F2, ZBTB16, SOX14, TBPL1, ZNF582, E2F5, ZFP42, THAP2, SOX3, MEF2B, ZNF732, SRCAP, PAX7, MKX, NEUROG3, ZNF682, RORB, KLF4, MITF, NACC2, TIGD3, SIM2, MBD6, ZFAT, ZNF275, FOXO3, ZNF679, ZIC1, TBX2, ZNF417, ZNF536, TCFL5, ZBTB22, NCOA1, RARA, MYT1, MTERF1, LHX1, ZNF222, HBP1, RUNX3, TBP, CHCHD3, ZNF595, ZNF829, ZNF705D, ZNF221, MXD4, MESP2, MTERF4, HOXD13, ZNF85, NFKB2, SPEN, MZF1, ZNF267, DPRX, TFDP3, SP140, RFX6, ZNF717, HMBOX1, ZBED11, ZNF385D, ZNF493, NRF1, ZNF517, ZNF620, ZNF710, PRDM5, THYN1, HMG20B, ZNF77, TEAD1, ZNF570, ZNF382, RXRA, SPIB, AHDC1, PITX2, FEZF1, SRF, ZBTB7C, ZNF835, ZFY, ZFPM1, ZNF831, CSRNP2, ZNF30, ETV2, SKIL, ZNF19, LCORL, ZNF600, HMX1, ZNF562, KMT2A, CENPT, SIX3, ZNF677, ZNF486, ZNF530, ZBTB3, ZIC4, ZNF155, ASCL2, ZNF479, FOSL2, ZNF568, KLF7, TLX2, ZNF136, TIGD7, RUNX1, MBD4, FOXE3, TFAP2D, ZNF775, GCM2, ZNF467, DOT1L, ZNF446, BCL11A, FOXR2, CTCFL, LHX2, ZIK1, ZNF566, OTP, POU6F2, MEF2D, GMEB2, RARB, HOMEZ, NR2F1, ZNF724, DNTTIP1, SON, JAZF1, TCF7, POU5F2, ZSCAN4, KLF16, ZFHX4, ZNF684, ZNF43, TCF20, ZNF596, ZNF667, ZFP69B, PA2G4, FOXA3, SP5, HOXD1, MAZ, ZNF283, ZNF124, KLF1, EOMES, DMTF1, FIGLA, ZNF320, ZNF649, ZEB2, ZNF396, GFI1B, TAL1, THAP3, ZNF721, ZBTB9, ZNF404, ZNF786, ZNF613, FOXO1, ZBTB46, TCF7L1, BARX2, ZNF671, ZNF66, RBCK1, KCMF1, NR1H4, VSX1, E4F1, GPBP1L1, SETBP1, IKZF4, L3MBTL1, ZNF500, TFE3, MSX2, HEYL, ZNF777, NFX1, MEIS1, SOX9, ZNF488, BHLHE40, RAX, RFX8, CUX1, TRAFD1, TCF7L2, CLOCK, HOXC12, PRDM15, FOXL1, ZNF219, ZNF552, DACH1, IRF6, BACH2, TRPS1, SIX2, ZNF830, NR1D1, ZNF497, TBX10, HEY2, ASCL3, ZSCAN5A, ZNF3, IRX5, LMX1B, ZNF561, RORC, ZNF487, ZSCAN16, ZNF587, ZSCAN23, HOXD3, SIX6, ZNF574, POGK, POU3F1, ZNF426, CSRNP1, DLX3, ZNF474, ZNF211, ZNF468, SGSM2, NFIC, ZNF790, ZSCAN25, MLXIPL, JRK, NR1I3, CSRNP3, CBLL2, GZF1, AKNA, NEUROD6, FLI1, FEV, KLF9, ZNF254, RXRB, ZMAT1, ZNF559, KLF12, ZNF726, IRF7, NFE2L3, DRGX, TGIF2LY, ZKSCAN8, ELF4, MEOX2, GTF2B, NR2E1, PDX1, TERB1, ZNF503, ZNF772, THAP5, TFAP4, AIRE, ELF2, OLIG1, ISL2, ZNF333, ZNF341, MEIS3, HIC2, ZBTB1, FOXE1, ZNF112, IRF9, GLMP, HOXC4, EGR4, ZNF445, TCF15, ZKSCAN7, IRX6, HINFP, ZBTB8B, ZNF836, ETV1, POU2F3, ZNF728, ZNF24, ARID3C, FOXI2, ZGLP1, ZNF442, NPAS1, ZNF233, SNAI3, NANOGP8, PURB, ZNF800, HOXA1, FOXF1, HMGN3, ZNF454, ZNF678, ZNF764, FOXA2, ZNF407, GTF2IRD1, CREB3L2, POU1F1, JRKL, PAX2, SOX11, ZNF675, MYT1L, ZNF133, CRX, SOHLH1, ZEB1, FOXN1, ZSCAN10, BNC1, ZNF543, POU5F1, BAZ2B, FOXO6, ZNF799, ZNF138, PAX5, ZIC3, KLF6, ZNF35, ZNF74, ALX4, ZNF655, ZNF564, ZNF782, ZBTB44, ZNF491, CREM, SOX1, HIVEP1, MLX, ZNF784, ZNF689, NR4A2, KLF11, ZNF16, FOS, GBX2, ZNF709, DUX4, EN1, ZNF805, ZNF687, ZNF641, RHOXF2B, HSF1, LHX9, GLIS1, IRF3, KLF13, NR4A1, PURG, NKRF, ZNF610, ZNF157, NFYB, ZNF699, ZNF670, SATB2, SOX15, FOXB2, MSANTD1, ZNF76, ERF, ZNF605, TET2, ZNF624, ZNF208, ZNF37A, NRL, ZHX2, HES6, DPF3, ZFP41, MEF2C, EN2, NFIA, ZNF281, SP6, ZFP92, NR2F6, CREB3L4, ETV6, GATA2, TFCP2, ZNF621, TBX5, ZFHX2, FOXI1, IRF1, ZBTB32, SKOR2, TFEC, FOXD4L3, ZNF444, HOXB8, NFAT5, CASZ1, ZFP82, RBSN, SOHLH2, FOXK2, THAP4, ZNF121, CIC, ONECUT3, PKNOX1, ARX, ZNF174, VEZF1, ESRRA, FOXO4, MYBL1, ZNF501, GLI4, ZNF416, SMYD3, TP73, FEZF2, CREBL2, INSM1, CEBPZ, ZNF18, MYBL2, DMRTC2, DLX6, ZNF662, ZNF695, ZNF616, ZNF571, GLI3, TSHZ2, HEY1, ZBED1, ALX1, L3MBTL4, E2F6, DLX1, FOXF2, ZNF697, POU6F1, HOXA13, NEUROG2, TWIST1, ZNF629, ZNF780B, ZNF814, TIGD1, NR6A1, ZNF184, ZNF850, ZNF875, ZNF189, CXXC5, SMAD1, VDR, ZNF821, ZFP28, ZNF555, HOXC8, SOX4, LIN28A, ZNF823, HES4, ZBTB45, MEIS2, ZNF589, TIGD4, ZNF665, ZNF268, POU2F1, ZNF430, DBP, ZNF165, ZNF385B, HSF2, YBX2, NPAS2, ZNF251, ZKSCAN2, CAMTA1, RHOXF2, LYL1, ZNF768, FOXN4, ETV4, ZNF714, KLF10, CXXC1, TBPL2, ISL1, ARNT, ZSCAN12, MYF6, CHAMP1, MESP1, MYCL, EGR2, GTF2I, SMAD5, ZNF706, BMAL1, ZSCAN31, NR5A2, GFI1, PROP1, ZNF143, SAFB2, LIN54, ZNF606, ZFP62, MYOG, ZBTB17, MBD2, KLF14, NANOGNB, ZNF558, ZNF736, ZNF534, BATF2, SREBF1, ZFP64, HHEX, CENPS, BSX, HELT, TFCP2L1, OLIG3, NFATC4, ZNF12, ZFP37, FAM170A, ZNF260, HOXB3, HOXD10, ZNF443, LEF1, MAF, PHF1, ZNF367, ZNF573, ZNF57, SCRT1, ZNF778, CDC5L, RARG, ZNF334, ZNF292, SMAD3, FOXN3, FOXP4, MTERF3, ZXDC, ZNF100, ZNF180, SHOX2, SPDEF, ZNF879, GSX2, LHX5, PRDM4, JDP2, ZNF585A, SALL1, RREB1, FOXD1, MYC, ZNF747, ELK3, HIVEP2, ZNF175, NCOA2, ZNF674, SOX7, MEF2A, POU3F2, THAP12, NFXL1, LMX1A, ZNF740, ZNF169, NR5A1, ZNF576, ZNF750, TERF2, ZNF17, PCGF6, FOXN2, GTF2IRD2B, FOXM1, NHLH2, NFATC1, ZNF554, PPARA, NR4A3, SCML4, ZNF182, SOX12, ATMIN, POU4F3, TCF21, E2F8, KMT2B, WIZ, ZNF705B, ERG, MBD3, ARGFX, ZSCAN21, DMRT2, MAFK, HMG20A, ZNF599, ESR2, BRF2, DUXA, PAX9, ZNF608, ZNF234, POU2AF1, ZNF804A, BCL6B, ZNF48, LBX1, ZNF10, CENPB, MLXIP, ZBTB18, ZNF181, XPA, CEBPG, PITX3, MTF1, BCL6, ZNF577, HAND1, ZNF484, SP4, DMRTA1, SOX8, ZNF81, MTF2, ZBTB39, ZNF507, ATF3, DPF1, SCX, MAFA, ZIC2, ZSCAN30, ONECUT2, GLIS2, FOXK1, AEBP2, ZNF300, HOXB13, ZNF572, LIN28B, CPEB1, IRX4, PCGF2, HNF4A, CENPA, TLX1, ZNF619, KLF8, ZNF195, TEAD3, HSFY1, PRRX2, SHOX, HOXB5, ZNF490, SOX18, ZBTB11, ZNF765, SOX6, RAG1, ZNF518A, KLF15, ZNF519, E2F2, ZNF197, ARID2, ZKSCAN4, ZNF511, ZNF705A, DMRTA2, DMBX1, LCOR, ST18, EGR3, NFATC2, REL, PAX1, RHOXF1, ZNF324, ZBED6, ZFPM2, ZNF485, ZNF383, OVOL2, ZNF33A, EPAS1, ZNF668, ZNF586, GATA4, RFX4, ZIM2, ZSCAN26, SIX1, SP110, BATF3, ZNF423, TFEB, EGR1, TBX22, ZNF239, ZNF154, PRDM1, ZNF20, ZNF75A, HMX3, IKZF5, E2F1, PHF21A, GATA5, ZNF865, HOXC6, SEBOX, ZNF630, GATA3, FOXD4L1, PBX1, HOXA5, TF, BHLHE22, ZNF398, SOX10, BATF, IKZF3, ZNF580, MTERF2, HIF1A, ZNF358, PRDM12, TBXT, ZNF266, ZXDA, YBX1, ZNF329, ZNF107, OTX1, ZNF703, FOXJ2, ATF1, ZNF789, HOXB9, NEUROG1, ZNF331, ZNF704, ZNF813, ZBTB12, HIF3A, ZNF79, ZBTB5, HOXD12, FOXI3, CREBZF, HOXA2, ZNF440, ZNF429, ARID3B, CBX2, HOXB7, HLF, MIXL1, FOXD2, ZGPAT, SNAPC2, ZNF583, ELK1, ZNF70, TEAD4, ZNF83, ZUP1, TBX15, ZNF232, EVX2, ZNF296, DDIT3, MSX1, ZNF776, ZBTB21, ZIM3, TAL2, ZNF639, PBX2, ZNF394, MYNN, SP3, ZNF761, ZXDB, ZNF471, XBP1, ZFP14, ZNF461, ZNF32, ZNF672, OSR2, ZNF141, SIX4, NME2, ASCL1, FOXP2, KDM2A, TMF1, EBF3, ZBTB14, NR1H3, MYRFL, THAP8, ZBTB43, ATF7, SMAD4, SKOR1, MXD3, AKAP8, ZFP30, ZNF729, EHF, VSX2, ZNF140, MSGN1, L3MBTL3, JUND, PBX3, CEBPE, ZNF256, NR3C2, TOPORS, ZNF230, ZNF746, ZNF785, ZBTB26, ZNF512, ZFP91, NHLH1, ZNF280C, LTF, NFYA, BHLHE41, ZBTB8A, FOXA1, FOXJ1, ZNF646, ZNF215, ZNF385C, ZNF841, ZNF226, UBP1, ZNF845, GLI1, YY2, ZNF354A, ZNF202, IRF2, ZNF648, OLIG2, NAIF1, IKZF2, EVX1, SMAD9, ZNF229, POU5F1B, ZNF551, ZNF419, CCDC17, CEBPD, ZNF23, ZNF683, LHX8, ZBTB25, CREB3L1, ZNF135, SATB1, HOXA4, GTF3A, ZNF469, ZNF696, DRAP1, CARF, ZNF730, THAP7, THAP6, RBAK, ZNF541, ZNF470, ATOH7, TSHZ3, ZSCAN32, THAP11, GATA6, HES1, ZNF594, ZSCAN22, ZNF853, STAT4, ARHGAP35, MAX, ATOH1, ZNF420, MYF5, UNCX, ZNF852, ZBED3, ZNF691, GLYR1, DBX1, ZNF438, LHX3, ZNF846, TERF1, ZSCAN5B, PAX8, ZNF285, KCNIP3, ZNF827, THRA, GRHL2, PHF20, ZNF316, ASCL5, ZNF385A, ZNF546, SIX5, SP1, HOXC11, ZBTB48, ZBTB34, SRY, MSANTD4, FOXD3, ZNF506, NOBOX, ESR1, ZNF701, ZNF585B, ANKZF1, STAT6, TCF4, ZNF766, ZNF90, PLSCR1, PRDM8, GMEB1, ARID5B, LEUTX, ESX1, ZBED5, ZSCAN29, ZNF319, ISX, ZNF384, ZNF28, RUNX2, ZNF436, ZNF513, RFX7, FOXG1, TFDP1, STAT3, NR1D2, ZNF93, MBNL2, TRERF1, MNT, YBX3, ZNF843, JUN, ZNF676, EEA1, ZNF69, TFAP2B, ZBED4, ZNF132, RFX5, SETDB1, INSM2
